Gene lists read by software from the paper's tables and supplementary files (Rummagene). Names were converted to human gene symbols, whatever the organism studied; row order is not kept.

Genes (19): PTX3, ZFP82, THBS1, ELL2, GADD45G, BBS10, PLA2G4B, NR4A3, TNFSF10, RASSF10, HBEGF, ADAMTS1, SLC16A3, OTUD1, NR0B2, ATF3, G0S2, MYCT1, KBTBD13
Column: 44161_2023_296_MOESM9_ESM.xlsx-Ext_Data_Fig_3a-Unnamed_2

Genes (20): UTY, ADAMTSL2, MYL1, IFI16, SLC16A7, ALDOB, DDX3Y, ACSM5, COL14A1, C7, KDM5D, MFAP4, CILP, KDM6A, TMEM119, CCL11, EIF2S3, HSD11B1, LVRN, KCNE1
Column: 44161_2023_296_MOESM9_ESM.xlsx-Ext_Data_Fig_3d-Unnamed_2

Paper: PMC11358029
